Paper: PMC7640517
Source: Rummagene, which extracts columns of genes from supplementary tables. Genes are given as human symbols even where the study used another organism, and not in the table's order.

Column: 12864_2020_7154_MOESM3_ESM.xlsx-Supplemental_Table_3-Unnamed_1; 12864_2020_7154_MOESM3_ESM.xlsx-Supplemental_Table_3-Unnamed_10
Caption: fetal serum, placenta, and thymus used to determine fetal groupings is presented in Fig. **1**  Additional file 3 : Table S1. Gene names. A total of 286 test genes and 10 housekeeping genes were assayed for mRNA expression levels on the NanoString platform. Table S2. Differential expression analysis results for all genes and all contrasts. The results are organized by gene then by contrast group within tissue. The included columns are log2FC: the log2 fold change value in the test group compared to the contrast group, AveExpr: the average count expression value for the gene across all samples, t: the T statistic for a given gene and contrast, P Value: the calculated P value for a given gene and contrast, adj.P.Val: the P value adjusted for multiple testing using the Benjamini Yekutieli correction method, and B: The B statistic for the log odds that the gene is differentially expressed. Table S3. Principle component loading gene values for placenta and thymus. Table S4. The Activation Z scores for all recognized pathways in the IPA software. The results are organized by IPA pathway, then by contrast group within tissue. The core analysis was done on individual contrast groups using DEG as input. Table S5. Placenta normalized counts by gene. Table S6. Fetal thymus normalized counts by gene
Genes (272): ACTG2 ADAM17 ALOX5 ALOX5AP ARG2 ARNT ATM AXL AZU1 B2M BAK1 BCL2A1 BCL2L1 BID BIRC3 BIRC6 BLNK BNIP3 C1QA C2 C3 C3AR1 C4A C4BPB C5 C5AR1 CASP1 CASP10 CASP3 CASP8 CASP9 CCL2 CCL4 CCL8 CCNB1 CCR5 CD14 CD19 CD244 CD3D CD3E CD3G CD4 CD40 CD48 CD55 CD79A CD79B CD83 CD86 CD8A CD8B CDC25B CDH16 CDK1 CFB CLDN1 CLDN3 CLDN4 CLDN7 CLEC12A CLEC4G CLEC7A CR1 CTSB CTSC CTSS CTSV CXCL10 CXCL8 CXCR2 CYBB DEFB1 DHX58 DIO1 DIO2 DIO3 DNTT EGLN1 EGLN2 ETS1 FAS FASLG FCER1G FCGR1A FCGR2B FN1 FOS GBP5 GRAP2 GSK3B GZMB HIF1A HIF1AN HIF3A HMGA1 HMGB1 HS3ST3B1 ICAM1 ICAM3 IFIH1 IFIT1 IFIT2 IFIT3 IFITM1 IFNA1 IFNB1 IFNE IFNG IFNGR1 IFNK IFNW1 IGSF6 IKBKB IKBKE IL10 IL12A IL12B IL1A IL1RAP IL33 IL6R IL7R IRAK2 IRF1 IRF5 IRF8 ISG15 ISG20 ITGA5 ITGAM ITGB2 ITGB7 ITK ITPR3 JAK2 JAK3 KIF23 KLRD1 KRAS LAT LAT2 LCK LCP2 LTA4H LTC4S LY9 LY96 LYN LYZ MAP2K4 MAP3K7 MAPK14 MAPK8 MASP1 MCL1 MCM2 MCM3 MDGA2 MIF MPO MSRB1 MX1 MYC MYD88 MYL4 MYL7 NCF1 NCF2 NCF4 NCR1 NCR2 NFKB1 NFKB2 NFKBIA NFKBIE NLRP3 NLRX1 NOD1 NOS3 NPPA OAS1 OSM P4HA1 PAK1 PARP1 PCNA PECAM1 PGF PID1 PIK3AP1 PIK3C2B PIK3CG PKMYT1 PLCG1 PLK4 PPM1J PPP1R14C PPP2R1B PRKCQ PRKCZ PRKD1 PSMB8 PSMB9 PSMC5 PSMD8 PSME2 PTGS1 PTGS2 PTK2B PTPRC PTTG1 RELT RHOC RHOH RHOU RIPK1 RND2 RRAS S100A8 S100B SAA4 SERPING1 SIGLEC1 SLAMF6 SLC16A10 SLC16A2 SLCO1C1 SOCS3 SOCS6 SOD2 SPN ST14 STAB1 STAT1 STAT2 STAT3 STAT5A TAB1 TAB2 TAC3 TAP1 TAP2 TEC TG TJP2 TJP3 TLR10 TLR2 TLR4 TLR7 TLR8 TLR9 TNF TNFAIP3 TNFRSF13B TNFSF10 TP53 TRAF2 TRAF6 TREM1 TTC7A TYK2 TYROBP USP18 VCAM1 VEGFA VEGFB VHL WEE1 YWHAZ ZAP70
